Source: Rummagene, which extracts columns of genes from supplementary tables. Genes are given as human symbols even where the study used another organism, and not in the table's order.

Genes (10): SALL1, PLCXD3, LGALS3BP, HPSE2, SIX2, HAND2, MEIS2, TBX3, PAX9, GDNF
Column: oncotarget-09-33149.nxml--Gene
Caption: the training set (n = 47, Cohort 1). Ten DMRs (SIX2, SATB2/SATB2-AS1, HAND2, GDNF, PLCXD**3**)  11 DMRs selected using Elastic Net classification algorithmSIX2SATB2;SATB2-AS1HAND2GDNFPLCXD3HPSE2TBX3PAX9MEIS2SALL1LGALS3BP

Paper: PMC6145694
